Paper: PMC13550220
Gene lists read by software from the paper's tables and supplementary files (Rummagene). Names were converted to human gene symbols, whatever the organism studied; row order is not kept.

Column: DataSheet1.xlsx-Table_S2-Unnamed_9
Genes (136): GARS1 LARP4B LYST ABHD5 ITPR1 COQ8A ALG1 FANCA GATA2 IVD ARID1A RNF213 FLNA FH NRAS MTRR EMC1 KRAS AGO1 LEMD3 MFN2 NEFL FAH GALK1 SMARCA4 IDS TRIP12 CIITA OSGEP SBF1 SDHB POLR3A GLB1 IL12RB1 MEFV MED13L CHD4 TTC19 RNASET2 ANKRD11 HBB LDLR SMC1A MSH6 TTC21B PCCB AAAS FAS FOXRED1 KCNQ1 IMPDH1 ACTA2 PDHA1 IKBKB INCENP GALC TET3 SOS1 GAA PEPD PPP2R1A DNMT3A HEXA PIK3CA TSC2 SGSH APC DDX11 AGK IFNGR1 ZNF717 NLRP1 CSNK2B ACSM3 RBM8A NCR3 TJP2 TMC6 TP53 RPIA CEP63 PRR12 DYNC2H1 ABCD1 CREBBP ETFDH WDR62 CCM2 MTR DYNC1H1 CLN3 DHCR7 PTPN11 G6PD DICER1 LAMB2 PAK1 HK1 CEP250 MLH1 POLG CERT1 MEN1 CLCN7 ASAH1 RPL11 PDCD10 CDKN2B SBDS VHL CFAP410 NAXE ADRA2A LMNA SERPINA1 KCTD3 TYMP PAFAH1B1 EP300 ATM MOGS PPT1 HBA2 GFM1 GAMT FGFR1 NSD1 LIPA COL6A2 JAG1 MSH2 BTK LZTR1 USP9X MPV17 DNAJB6
